Source: Rummagene, which extracts columns of genes from supplementary tables. Genes are given as human symbols even where the study used another organism, and not in the table's order.

Genes (665): A1BG, AARS2, ABCA2, ABCA7, ABCC4, ABCC6, ABCC9, ABCG1, ACAN, ACBD4, ACKR3, ACP2, ACP5, ACRBP, ACTN2, ACVR2A, ADAM7, ADGB, ADGRV1, ADH1B, ADH4, ADPRS, ADRB1, AFF3, AFG3L2, AHNAK2, AKAP11, AKR1B10, ALDH1B1, ALDH3B2, ALMS1, AMH, AMOT, ANGPTL4, ANKRD12, ANKRD2, ANKRD49, ANKS1A, ANKS1B, ANPEP, ANXA11, AOX1, AP2A1, AP3D1, APAF1, APC, APOB, ARHGAP20, ARHGAP28, ARHGAP40, ARMC3, ARMC9, ARSA, ARSI, ASB2, ATG2B, ATP13A5, ATP5F1E, ATRIP, B2M, BANK1, BCKDHB, BCL9, BCLAF3, BCORL1, BEND3, BLK, BLOC1S3, BNC1, BNC2, BOD1L1, BPIFB3, BRCA1, BRD7, BTNL9, C1orf116, C6orf141, CACNG6, CAPZA2, CARS2, CASD1, CAVIN3, CCDC136, CCDC157, CCDC172, CCDC174, CCDC92, CCDC93, CCNL2, CCSER2, CCT8L2, CD151, CD1C, CDC42EP1, CDH12, CDH4, CDKL3, CDKN2D, CDSN, CEACAM5, CELSR1, CENPE, CEP104, CEP83, CES1, CFAP126, CFAP45, CFAP46, CFAP65, CFAP69, CFHR1, CGN, CHD8, CHIC1, CHMP4A, CHODL, CHRM2, CIC, CIMAP3, CITED4, CLCA4, CLDN7, CNGA4, CNOT10, CNP, COG7, COL19A1, COL2A1, COL9A2, CORIN, CPNE4, CPVL, CR1L, CREB3L1, CRISP3, CRYBG2, CSGALNACT1, CSMD2, CSMD3, CSPG4, CST2, CTNND1, CTSE, CTTNBP2, CUL2, CXCR2, CXCR6, CYP1A2, CYP24A1, CYP51A1, CYSRT1, DAGLB, DBX2, DCAF15, DCAF8L2, DCHS2, DCTN2, DLG4, DMC1, DNAH11, DNAH12, DNAH14, DNAH17, DNAH2, DNAH8, DNAJC13, DNAJC21, DNMT1, DPY19L2, DSG1, DYNAP, DYRK1A, E4F1, ECM1, ECM2, ECRG4, ECT2L, EDF1, EIF2AK4, ELFN2, EMC1, ENTPD8, EOGT, EPHX2, EPN3, EPS15L1, ERCC1, ERMP1, ESS2, EVPL, F2RL1, FAABTP, FAM135A, FAM135B, FAM171B, FAM227B, FANCM, FAT1, FAT4, FBRS, FBXO11, FBXO41, FBXO43, FBXW7, FBXW9, FCER2, FCGBP, FCRL3, FCRL4, FCRLB, FGF6, FMN2, FNBP4, FNDC1, FOXD1, FOXK1, FREM2, FRMD1, FSIP2, GABRA2, GALM, GBA1, GBA3, GBP5, GC, GDA, GHRL, GIT2, GJC1, GOLM1, GP1BB, GPATCH1, GPCPD1, GPNMB, GPR135, GPR149, GPR179, GPRC6A, GPRIN3, GPX5, GRIK4, GRM2, GRM6, GRM7, GSC2, GSN, GYS2, H4C3, HAPLN4, HCAR2, HDAC5, HDDC3, HEMGN, HERC1, HFE, HLA-A, HLA-B, HOXC9, HSCB, HSD17B3, HSFX1, HSFX2, HSPG2, HSPH1, HTR3A, HTR3D, HTR3E, HUNK, IARS1, ICAM1, ICAM4, IER2, IFI16, IFNA4, IFNA5, IGF1R, IGFBP5, IGFN1, IGSF22, IGSF5, IGSF8, IGSF9, IKBIP, IL1R2, IL32, INCENP, INHBB, INO80D, INTS11, IQCH, IQGAP1, IQGAP3, IQUB, IRAK3, IRF2BP2, ISOC2, ITGA2B, ITGAD, ITGB1BP2, ITPKC, ITSN2, JADE1, JAK3, JCAD, JDP2, JUN, KALRN, KANSL3, KCNMB1, KCNQ3, KCNS3, KCNV1, KDELR3, KIAA1549, KIAA1755, KIF18A, KIF21A, KIF24, KIFAP3, KLHL26, KLHL42, KRAS, KRT79, KRT80, KRT81, KRT9, KRTAP13-1, L3MBTL4, LAMA4, LAMA5, LAMB2, LAMC3, LANCL2, LCA5L, LCP1, LENG1, LGI1, LGR5, LIF, LIPA, LMTK1, LPP, LRATD1, LRP1, LRP1B, LRRC2, LRRN2, LRSAM1, LTBP1, LTBP2, LTBP3, LY6E, LY9, MANBA, MAP3K4, MAP4K2, MAPK7, MAS1L, MBNL1, MEST, MIP, MISP, MITF, MLH1, MLIP, MOV10L1, MPEG1, MPV17L2, MRFAP1L1, MRGPRX1, MRGPRX4, MRPL38, MRTFA, MSL1, MTMR10, MUC16, MUC2, MUC3A, MUC4, MUC5AC, MUC5B, MUC6, MUC7, MYBBP1A, MYH3, MYO16, MYO9A, MYOM2, NANOS2, NAV2, NAV3, NCAPD3, NECTIN2, NEURL1B, NEUROG1, NFATC1, NFKBIZ, NINJ1, NKAIN4, NLRP5, NLRP7, NOL8, NOTCH2, NPC1L1, NR1I2, NRG1, NRXN3, NUAK1, NUAK2, OBI1, OBSCN, OLFM1, OPCML, OPHN1, OPLAH, OR10G2, OR10J1, OR4K1, OR4K15, OR4N2, OR51A7, OR51G1, OR52H1, OR52I1, OR56A4, OSBPL5, OTUD5, OXR1, OXTR, P2RY12, PABPC1L, PAF1, PALD1, PALS1, PARP15, PARP3, PARP4, PARVG, PCDH10, PCDH12, PCDH17, PCDH19, PCDHB10, PCDHB6, PCDHGA8, PCNX1, PDE4A, PDE4DIP, PDX1, PELP1, PER3, PGS1, PHKA1, PHYH, PIEZO1, PLA2G4E, PLEKHM2, PLPPR2, PLXNA4, PODXL, POFUT2, POGLUT3, POLG, POU4F1, PPFIA4, PPP1R36, PPP4R1, PRAMEF8, PRDM5, PREX1, PRG4, PRKAR2A, PRKD3, PSKH2, PSMB11, PSTK, PTCH1, PTGDR2, PTGES3L-AARSD1, PTK7, PTPN3, PTPN5, PTPRF, PTPRH, PTPRS, PWP1, PXMP2, QPCTL, R3HDML, RAB4A, RALY, RANBP3, RBBP8NL, RBP3, RDH16, REEP5, RELT, REST, RFPL3, RGL2, RHBDD3, RHO, RHPN2, RIBC2, RIMS1, RIN3, RNASEH1, RNF113B, RNF125, RNF148, ROBO2, RPRD2, RRBP1, RTL1, RTN4, RYR1, RYR2, SACM1L, SAMD4B, SCARB2, SCML1, SCN11A, SCN4A, SCN7A, SCN8A, SCTR, SCUBE3, SEC13, SENP6, SERPINA10, SERPINB11, SERPINB9, SETX, SF3B3, SFI1, SFMBT2, SFPQ, SHANK1, SHC2, SHCBP1L, SHE, SHOX2, SHROOM2, SIPA1L2, SIRPA, SLC10A7, SLC16A12, SLC16A7, SLC17A4, SLC18A1, SLC22A1, SLC22A2, SLC27A4, SLC39A13, SLC3A2, SLC6A15, SLC8A1, SLC9B2, SMAD6, SMIM29, SMYD4, SNAPC4, SOBP, SOX11, SOX3, SOX5, SPATA31D1, SPATA31H1, SPINK5, SRCIN1, SRSF6, STAR, SULT6B1, SUMF2, SYDE1, SYNE2, SYT15, TAF1, TAF6, TAF6L, TBC1D23, TBC1D31, TBX1, TCEAL1, TCHHL1, TECPR2, TENM2, TENM4, TEX13A, TEX47, TGFBR3, TGIF1, TGM5, THADA, THSD1, TIAM2, TLN2, TMC4, TMC8, TMEM141, TMEM161A, TMEM42, TMIGD1, TMPO, TNFRSF10C, TNN, TNR, TNRC18, TOPAZ1, TP53, TPCN1, TPSG1, TRAPPC2L, TRIM41, TRIM67, TRIP11, TRMT11, TRMT61B, TRPA1, TRPM4, TRPM5, TRPS1, TSHZ3, TSLIG2, TTBK2, TTN, TULP4, TXNDC5, UNC119B, URB1, USH1G, USP34, USPL1, UTRN, VARS2, VPS13C, VPS16, VWA3A, WDFY4, WDR43, WDR87, WTAP, XDH, XIRP1, YIPF4, YJU2, YY1AP1, ZBTB7B, ZDHHC12, ZFHX4, ZFR2, ZFYVE26, ZFYVE28, ZNF136, ZNF160, ZNF223, ZNF34, ZNF594, ZNF783, ZNF790, ZNF791, ZNF814, ZNF839, ZP4, ZXDA
Column: 13073_2019_654_MOESM2_ESM.xlsx-COGA2_tsv-gene_name

Genes (590): AAGAB, AAK1, ABCA13, ABCA4, ABCB4, ABCB6, ACAD9, ACE, ACHE, ACOT13, ACSBG2, ACTMAP, ADAM28, ADAM33, ADAMTS1, ADAMTSL4, ADGRF3, ADGRG3, ADGRG6, ADNP2, ADRA2C, AFAP1L2, AFF3, AKAP13, AKAP6, AKAP9, AKR7A3, ALS2, AMPH, ANKLE1, ANKRD28, ANKRD34C, ANO3, AOC2, AP3M2, APC, APOL2, ARHGAP24, ARHGAP25, ARHGAP9, ARHGEF18, ARMC9, ARRDC1, ARSK, ASB2, ASCC3, ATAD3C, ATG9A, ATOSB, ATP13A1, ATP6V1H, ATP8B2, ATP8B3, ATP8B4, ATXN1, B4GALNT2, BAZ2B, BBS9, BCAN, BCL9L, BCR, BDP1, BEGAIN, BICD2, BICRA, BIVM-ERCC5, BMPER, BRI3BP, BTG4, C16orf89, C2CD3, C2CD4B, C4B_2, C8orf34, C9, CABLES1, CACFD1, CACNA1H, CACNA1S, CACNB1, CAMKK2, CBARP, CCAR2, CCDC14, CCDC60, CCDC73, CCIN, CCL26, CCNA2, CD3E, CDH22, CDH23, CDH8, CDKL3, CELSR2, CELSR3, CENPF, CEP250, CGNL1, CHMP1A, CHRNA10, CILK1, CLIP4, CLSTN1, CNGA1, CNST, CNTNAP1, COA4, COL16A1, COL6A1, COL9A1, COPA, CORO7-PAM16, CPB1, CPB2, CPD, CRHBP, CRYBB3, CT47B1, CUL7, CXorf66, CYP2F1, CYP3A7-CYP3A51P, CYP4B1, DAXX, DBF4, DDX28, DELE1, DENND4B, DHCR7, DLGAP3, DLL3, DNAH5, DOC2A, DOCK1, DOCK8, DPEP2, DPY19L3, DRC1, DSC2, DYNC1LI1, DYNC2I1, DZIP1, EBLN1, EED, EEFSEC, EFCAB5, EFCAB6, EFEMP2, EFHC1, EFR3A, EHD3, EIF3F, EIF4ENIF1, ELFN1, ELMOD2, EML2, ENTPD7, EPG5, EPHB2, EPHB6, ERAP1, ERICH6, ETFDH, EXOC6B, FAM110A, FAM13B, FAM171A1, FAM184B, FASTKD4, FAT3, FBL, FCGBP, FFAR4, FGA, FGD5, FGF14, FGF2, FMN2, FSCN1, GAA, GABRP, GAK, GARIN5A, GATA2, GBE1, GCM2, GCOM1, GDF10, GDF15, GJA3, GLP1R, GON4L, GPALPP1, GPATCH8, GPR108, GPR45, GPR75-ASB3, GPRC5A, GPS1, GREB1L, GRIA1, GRK5, GRK7, GTPBP1, GUCY1B1, GYG1, HAPLN1, HCN2, HCN3, HCRTR2, HDAC10, HEATR5A, HECW1, HELT, HERC6, HERPUD2, HHAT, HIVEP2, HIVEP3, HJURP, HLA-A, HLA-C, HLA-F, HMBOX1, HMCN2, HOXB1, HOXD4, HPN, HRH4, HSPA1L, HTR7, ICAM1, IFFO2, IFIT3, IFRD1, IFT140, IGSF1, IGSF10, IL18RAP, ILK, INPP5D, INTS1, IRF8, IRGQ, ITGAM, ITGB4, ITPKA, ITPKC, KAT14, KATNA1, KCNF1, KCNT2, KCTD19, KIF20B, KIFC1, KLHL28, KLHL35, KMT2B, KRAS, KRT38, KRTAP4-7, KTN1, LAMA1, LAMA2, LAMA3, LAMA5, LCLAT1, LENG9, LGALS1, LGALS14, LHX2, LIG1, LRCH4, LRIG1, LRIG3, LRRC28, LRRC49, LRRIQ3, LRRK2, LRTM3, LYSMD1, LZTR1, MAB21L1, MAGEB2, MAMDC4, MAN2B2, MAP1A, MAP1S, MAP3K9, MAPK3, MATN2, MBOAT7, MED12, MEDAG, MEF2D, MEGF8, MGAM2, MICAL2, MIF, MKS1, MMP21, MMS22L, MN1, MOGAT3, MPIG6B, MR1, MRGPRX1, MRGPRX4, MROH2A, MSH2, MT1H, MTSS1, MUC17, MUC3A, MUC6, MUC7, MYBBP1A, MYH11, MYH3, MYO18B, MYO1H, N4BP1, NALF1, NAT14, NBEA, NCR3, NEB, NECTIN2, NEO1, NID2, NIN, NIT2, NKX3-2, NLRC3, NLRC5, NMUR1, NOC4L, NOD2, NOL11, NOL3, NOMO3, NOS1, NPAP1, NPHS2, NPW, NPY1R, NR2F6, NRG2, NSMAF, NUP205, NUP62, NUTM1, OAS2, OBSL1, ODAM, OPRK1, OR2M7, OR51E2, OR51Q1, OR52E4, OR5H14, OR5P3, OSBPL3, OTOGL, P2RY12, PALS1, PARD3B, PCCA, PCDHA4, PCDHGA4, PCP2, PDC, PDE1A, PDGFD, PDZD2, PEMT, PERP, PFKL, PFKP, PHEX, PHF12, PIEZO2, PKN1, PKP4, PLEKHH2, PLEKHM2, PLPPR1, PLXNA4, PMEPA1, PMP2, PNKP, PNMA5, PNO1, POFUT2, POLR2D, POU4F2, POU6F2, PPIP5K2, PPP3CA, PRB1, PRB3, PRF1, PRG4, PRKCE, PRSS2, PSAPL1, PSG11, PSG2, PSG6, PSMB2, PSMD13, PTCH2, PTH2R, PTPN13, PTPN7, PTPRG, PTPRH, PTPRZ1, PTRH2, PUS1, PYGB, RAB4A, RAD21L1, RAD51C, RAD54L, RAET1G, RANBP3, RANGRF, RAPSN, RARS2, RBM10, RCOR2, RFC1, RGS12, RICTOR, RIPK4, RLN1, RNF125, RNF215, ROCK1, ROGDI, RPRD2, RSL1D1, RTL1, RYR3, SAMD14, SAR1B, SCARF1, SDCBP2, SEC23IP, SERPINA5, SF3B1, SFPQ, SFTPA1, SHB, SHROOM2, SLC25A13, SLC26A9, SLC2A4, SLC40A1, SLC67A2, SLC6A2, SLC8A2, SLC9A2, SLFNL1, SLIT2, SMAD4, SMARCA4, SMC2, SMPD4, SNRNP200, SNX18, SNX27, SOCS3, SOX10, SOX17, SPATA6, SPECC1, SPEF2, SPEM1, SPEN, SPG11, SPIRE1, SPIRE2, SPOCD1, SPRYD4, SPSB1, SPTBN5, SSC5D, SSX2IP, STARD9, STXBP5, SUPV3L1, SVIL, SYN3, SYNE1, SYPL2, SYT3, SZT2, TAB1, TAF1C, TANK, TAS2R60, TASOR, TBC1D17, TBC1D9B, TBL2, TCEAL6, TECPR1, TECR, TENM2, TEX13C, TG, TGFBR3, TGM4, THBS2, THSD7A, TLCD4, TM6SF1, TMEM181, TMEM203, TMEM255B, TMPRSS2, TNFAIP3, TNN, TNS3, TNXB, TP53, TP53BP2, TPR, TRAF6, TRAK2, TRAPPC8, TSC22D1, TSKS, TSPAN13, TSSK6, TTC12, TTN, TUBGCP4, TUBGCP5, UBR1, UBR2, UHMK1, UNC45B, UPB1, UPK1A, URB1, USH2A, USP12, VCX, VPS16, WDFY3, WDR26, WDR54, WNK4, WRAP73, WWC3, XIRP2, XPNPEP2, XRCC6, YARS1, YJU2B, YKT6, ZBTB40, ZBTB8A, ZDBF2, ZEB2, ZFHX3, ZIM3, ZKSCAN2, ZMYND10, ZNF16, ZNF217, ZNF343, ZNF350, ZNF354B, ZNF408, ZNF551, ZNF567, ZNF568, ZNF627, ZNF747, ZNF787, ZNF813, ZNF831, ZP1, ZSCAN29, ZSCAN5A
Column: 13073_2019_654_MOESM2_ESM.xlsx-COGA5_tsv-gene_name

Genes (584): A1BG, ABCB6, ABCB9, ABCC9, ACACB, ACE, ACOX2, ADAMTS7, ADGB, ADGRA2, ADGRF1, ADGRF5, ADGRG4, ADGRV1, ADH1B, ADRA1D, ADRB2, AGMO, AGPAT3, AGRN, AGT, AHNAK, AHNAK2, AHRR, AK8, AKT1S1, ALDH1B1, AMER1, ANKRD31, ANKRD34C, ANKRD42, ANKS1B, APC, APCDD1, APCDD1L, APOB, APOL4, ARHGAP19, ASAH2, ASXL2, ATP11C, ATP13A3, ATP1B4, ATP2C2, ATP6V0A2, ATP8B3, AZIN1, B3GNT9, BAG6, BAHCC1, BAHD1, BAIAP3, BBS7, BOP1, BRPF3, CA4, CABLES1, CACNA1B, CACNA1H, CALCR, CALD1, CAMSAP1, CAMTA1, CAND2, CARMIL2, CARNMT1, CCDC141, CCDC180, CCDC27, CCDC60, CCDC85A, CCDC88B, CCER1, CCL26, CCSAP, CD164, CD180, CD1E, CD46, CDCA7L, CDH16, CEP350, CERKL, CFAP74, CHCHD2, CHD4, CHPF, CHST13, CHTF8, CLIP2, CLPB, CLU, CLXN, CMTM1, CMYA5, CNTNAP2, COA6, COL16A1, COL18A1, COL20A1, COL2A1, CORO7-PAM16, CPLANE1, CRACD, CRIM1, CRISP2, CRYBA1, CSF2RB, CSMD3, CST5, CTBS, CTIF, CXorf58, DHCR24, DKK3, DLG1, DLGAP3, DNAH12, DNAH2, DNAH5, DNASE1L3, DOCK1, DOCK3, DOCK6, DOT1L, DRC10, DSG2, DVL3, DYNC1I1, DYNC2H1, DYNLT4, ECM1, ECPAS, EDEM2, EHBP1L1, EIF2B1, ELFN1, ELK4, ENPP6, ENTREP3, EP400, EPG5, EPHB2, EPS8, EPX, ERBIN, ERN2, EVC2, EVI5, FAM110A, FAM163B, FAM186A, FAM193A, FAM47A, FANCI, FASN, FASTKD4, FAT1, FBLN5, FBN1, FBXO43, FER, FGB, FGFR4, FIG4, FIGN, FLG, FLG2, FLVCR1, FMN1, FMN2, FMNL2, FNBP4, FOXN2, FREM2, FRMPD2, FRRS1L, FRY, FZD8, GARIN3, GAS2L2, GAS2L3, GBA1, GIGYF1, GJA10, GNA15, GNAS, GNPAT, GPATCH2, GPC1, GPR35, GPT, GRIN3B, GRIP1, GSC2, GSG1, GTF3C5, H2AC6, H3-5, H6PD, HAL, HAUS2, HENMT1, HEXD, HLA-A, HLCS, HMCN2, HP, HRH3, HSD3B2, HTRA1, HYCC2, HYDIN, IFI16, IFNA13, IFNA7, IFRD2, IGF1R, IGFN1, IL1RAP, IL36B, IMPG2, INHA, INPP5D, INSC, ISYNA1, ITCH, ITGA3, ITGB6, ITPRID2, IZUMO3, JPH3, KAZALD1, KCNE5, KCNJ12, KCNK10, KCNK9, KIAA0586, KIAA1755, KIFC2, KIT, KLC3, KLF5, KLHL3, KLHL8, KLRF2, KMO, KMT2D, KRT31, KRT37, KRT7, KRT84, LAD1, LARP6, LGALS13, LIPF, LMBR1L, LMNTD2, LMO7, LPA, LPAR3, LRBA, LRIF1, LRP1B, LRRC15, LRRC19, LRRC39, LRRC71, LRRC8E, LRRCC1, LRRIQ1, LRTM2, LUM, LURAP1L, LYPD4, LZTS2, MACF1, MAGEL2, MARCHF8, MARVELD3, MAST3, MCTP2, MEGF6, MET, METTL13, MFHAS1, MGAT5B, MGME1, MICAL1, MLPH, MME, MMP10, MMP25, MOG, MOS, MRPS35, MRPS5, MTUS2, MUC2, MUC3A, MUC5B, MUTYH, MVP, MX1, MXRA8, MYBBP1A, MYH14, MYLK3, MYO16, MYO1C, MYO7A, MYO9B, NALCN, NANP, NAV3, NCAPD3, NCF4, NCOA4, NECAB2, NEDD9, NEK10, NKAIN4, NKD2, NLGN2, NLGN4X, NLRP10, NLRP12, NOL12, NOTCH1, NOTUM, NPAS4, NPTX2, NRAP, NRG1, NRG2, NT5DC3, NUFIP2, NXPE2, OBSCN, ODF1, OLIG3, OPRPN, OR13C2, OR1A2, OR52W1, OR5H6, OR5K2, OR9G9, OSBPL9, OTOF, OTOGL, OTOP1, OXER1, OXNAD1, PADI2, PAPPA2, PARD3B, PCDH15, PCDHA1, PCDHGA4, PCDHGA6, PDCD4, PDE6B, PDHA2, PDPN, PDZD2, PEG3, PFKP, PGGHG, PGP, PHLDB2, PHTF2, PIEZO1, PIP5K1B, PKD1L2, PKHD1L1, PLEKHG3, PLEKHH3, PLEKHO1, PLLP, PLVAP, PLXNA2, PMS2, POLI, PPP1R13B, PPP2R3A, PRB3, PRELP, PREX2, PRG4, PRKCE, PRSS12, PRSS35, PRTG, PSME3, PSORS1C2, PTBP3, PTPN13, PTPRB, PTPRQ, PXDN, RAB26, RAB40AL, RAB7A, RASL11A, RBM34, RBP3, RFX1, RGPD3, RGS2, RICTOR, RIMBP2, RIMS2, RIOX1, RIOX2, RNF144A, RNF41, ROBO2, RPS6, RPUSD3, RSPH10B, RTTN, S100A10, S1PR1, SACS, SALL1, SAMD13, SAXO1, SBF1, SCG5, SCN8A, SDCCAG8, SDF2, SDHA, SDHB, SEC16A, SEMA3D, SEMA4B, SERPINA5, SETD1B, SFSWAP, SGSM3, SH3TC2, SIRT3, SLC10A2, SLC12A2, SLC16A3, SLC17A6, SLC26A7, SLC2A5, SLC35G1, SLC39A13, SLC4A7, SLC6A15, SLC9A8, SLFNL1, SLIT2, SMAD4, SMARCA4, SMC5, SMO, SMUG1, SNAPIN, SPAG17, SPATC1, SPEG, SPEN, SPTBN5, SRCAP, SRXN1, ST18, ST6GAL2, ST8SIA5, STAM2, STAR, STON1-GTF2A1L, STXBP5, SUCLG2, SUGCT, SUGP2, SULF1, SYNE1, SYNE2, TARBP1, TAS1R2, TAS2R13, TAX1BP1, TBC1D4, TBC1D9, TCF7L1, TCHH, TCTN2, TDRD3, TECRL, TEDC1, TFCP2, TG, TGFBR2, TGIF1, TGS1, THAP11, TK2, TMEM131, TMEM150A, TMEM175, TMPRSS15, TMTC2, TNFRSF4, TNK2, TNRC18, TOX3, TP53, TPO, TPRX1, TPSB2, TRAIP, TRIM35, TSC2, TSHZ2, TSSK4, TTC22, TTC28, TTC7B, TTC9C, TTLL3, TTN, TUBGCP6, TUSC1, TUSC3, TUT4, TXLNB, TXNIP, TYMS, UBE2O, UBN2, UGT2B15, UGT3A2, ULK1, ULK3, UNC93A, UQCRH, USH1G, USP36, UTP20, UTRN, VIL1, VPS13B, VPS18, VPS26C, VPS54, VRK2, VWDE, WDFY2, WDR17, WIPF1, WSB2, WWOX, XIRP1, XRCC5, YARS2, YIPF1, ZBTB45, ZBTB46, ZDHHC11, ZFHX3, ZNF227, ZNF253, ZNF362, ZNF444, ZNF451, ZNF469, ZNF510, ZNF585B, ZNF628, ZNF710, ZNF730, ZNF785, ZNF792, ZNF875, ZNF98, ZNF99, ZP4, ZSCAN31, ZSCAN32
Column: 13073_2019_654_MOESM2_ESM.xlsx-COGA8_tsv-gene_name

Genes (643): ABCA13, ABCA4, ABCB11, ABCC1, ABCG5, ACBD6, ACRBP, ACTL6B, ADAM20, ADAMTS14, ADCK5, ADD2, AFF4, AFM, AHCTF1, AHR, AHRR, ALDH3A1, ALG2, ALX1, AMBRA1, AMDHD2, AMER2, ANGPTL7, ANK3, ANKFY1, ANKRD27, ANKRD60, APBA1, APC, APOB, APOBR, AQP12B, ARCN1, ARHGAP11A, ARHGAP39, ARHGAP45, ARHGEF17, ARHGEF7, ARPIN-AP3S2, ARSI, ASPNAT, ASTN2, ATCAY, ATL3, ATP8A2, ATP8B1, ATXN7L1, B3GAT3, BAALC, BCAR1, BCL2L10, BEST1, BOP1, BRAF, BRD10, BRWD1, C11orf24, C11orf65, C12orf71, C14orf39, C15orf62, C19orf12, C19orf67, CABIN1, CARMIL2, CATSPERH, CCDC157, CCDC40, CCDC62, CCER1, CCR6, CD2, CDC20B, CDC42EP1, CDH12, CDH22, CDH23, CDH26, CDO1, CDSN, CEACAM18, CEACAM20, CELSR1, CENPC, CEP164, CEP170B, CEP295NL, CEP97, CERS5, CFAP90, CFAP92, CFAP95, CFHR4, CGNL1, CHD2, CHGB, CHRNA1, CIDEA, CILP2, CLDN18, CLOCK, CLPX, CNN3, COL1A2, COL20A1, COL21A1, COL22A1, COL9A3, COPA, CR1, CRAMP1, CRB1, CRTC2, CRTC3, CSF3R, CST9, CTHRC1, CTNNA3, CTNNB1, CTNS, CTU2, CYRIB, DACH1, DACT1, DAPK1, DBX2, DCAF12L1, DCAF12L2, DCAF8L2, DCTPP1, DICER1, DIO2, DIP2A, DISP3, DLX4, DNA2, DNAH11, DNAH17, DNAH3, DNAH5, DNAH7, DNAJC17, DNMT3B, DOP1A, DRGX, DST, DUSP5, DYNC2H1, ECM1, EEA1, EEFSEC, EGFL8, ELAVL3, ELAVL4, ELFN2, EPHA2, EPHA7, EPHA8, EPN1, EPPK1, ERBB4, ERC2, ERCC6, ESCO2, ESR1, ESRRG, ETAA1, EXOC5, EXPH5, F13A1, FAM169A, FAM186A, FAM186B, FAM3D, FAT4, FBXL7, FBXW11, FER1L5, FERMT1, FGFR1, FHIP1B, FILIP1, FIZ1, FJX1, FLT1, FMN1, FMN2, FMO5, FOLR3, FOXI1, FOXN3, FRMD8, FSCN2, FUT7, GABRA4, GAD2, GALNT14, GARRE1, GATA2, GIMAP8, GJA9, GJC1, GLI2, GNA12, GNAS, GP5, GPBAR1, GPC1, GPC6, GPR149, GPR176, GPR37L1, GRID1, GRIN2C, GSDMB, GSDMD, GSN, GTF3C4, GZMK, HACL2, HAS3, HDDC3, HECTD1, HECTD4, HELZ2, HFM1, HIVEP3, HLA-A, HMGCS2, HSCB, HSPB8, HUWE1, HYKK, IGLL1, IL17A, IL17C, IL17RB, INF2, INTS1, IQCN, IQGAP1, ITGA5, ITGAL, ITIH5, IVL, JMJD1C, KALRN, KANK2, KANK4, KCNE2, KCNJ15, KCNK17, KCNQ3, KCNS1, KDM2B, KIAA0408, KIF17, KIF18A, KIF1A, KIF21A, KIFC1, KLF5, KLHDC4, KLK2, KMT2D, KMT2E, KRT1, KRT71, KRTAP19-3, LARGE1, LARP1B, LCK, LIFR, LINGO4, LIPA, LIPN, LLPH, LOXHD1, LRP5, LRPPRC, LRRC31, LRRC32, LRRC43, LRRIQ1, LRRK2, LRTM3, LTBP4, MAD1L1, MAMDC4, MAML1, MAP1S, MAP3K1, MAP3K10, MARCHF11, MARCHF6, MDFIC, MED20, MET, METTL3, MGA, MGAT3, MGAT4B, MOCS3, MORN1, MPDZ, MPZL1, MPZL2, MRGPRD, MROH6, MROH9, MRPS22, MRPS30, MRTFA, MS4A14, MTAP, MTF1, MTMR3, MTMR6, MTOR, MUC20, MUC3A, MUC5AC, MYCBP2, MYH8, MYO7A, MYO7B, MYO9B, MYPOP, NADSYN1, NBEAL1, NBPF4, NBR1, NCAM2, NCKAP5, NCKAP5L, NDFIP2, NEB, NECTIN3, NEUROD1, NLRP12, NPAP1, NPAS2, NPAT, NRAP, NSFL1C, NSG2, NSUN6, NTRK2, NUBP2, NUP153, NXPE2, NYAP1, OBI1, ODAD1, OPA1, OPN1SW, OR10G9, OR14J1, OR2L13, OR2M7, OR2T8, OR51G2, OR51S1, OR6B3, OR8U3, OR9Q1, OTOG, PALM2AKAP2, PAPPA2, PARP4, PASD1, PAX3, PBXIP1, PCDH19, PCDH7, PCDH9, PCDHA12, PCDHB16, PCSK4, PDE4C, PDE4D, PDGFRA, PGBD4, PHACTR1, PHLPP2, PHOSPHO1, PHOX2B, PIK3C2A, PKHD1L1, PKP3, PLCL2, PLEKHA2, PLEKHA8, PLEKHG4B, PLEKHH2, PLK1, PMS2, PNLIP, PNMA8A, PNMA8B, PNPT1, POLG, POLR3A, POM121L12, POPDC1, POSTN, POTEJ, POU4F1, POU5F1, PPDPF, PRB2, PRELP, PRG4, PRKCZ, PRMT2, PROB1, PRPH, PRRC2A, PRSS2, PRSS27, PRTN3, PTPRN, PTPRT, PYGB, PYGM, RAB11FIP4, RAB27A, RAB44, RAG1, RAPGEF2, RARB, RASIP1, RASSF8, RBSN, RELN, RGS14, RGS20, RIMS1, RIPK1, RIPOR2, RNF13, RNF215, RNF24, RPGRIP1, RTTN, SACS, SALL3, SALL4, SAMM50, SBK3, SCN2A, SCN3A, SCN4A, SCN7A, SCN9A, SCNN1B, SDK1, SEC16A, SEMA3G, SEMA4B, SEMA4G, SEMA5A, SERPINE3, SERPINI1, SETD1B, SETDB1, SETX, SH3GLB1, SH3TC1, SHISA8, SHROOM3, SIGLEC8, SIX6, SKIC2, SLC11A1, SLC15A5, SLC1A1, SLC20A1, SLC22A4, SLC2A4RG, SLC2A7, SLC34A3, SLC35F4, SLC39A11, SLC39A7, SLC41A3, SLC43A1, SLC6A11, SLC6A5, SLC7A4, SLC7A8, SLFN13, SLU7, SLX4, SMC3, SMOC1, SNAPC2, SOBP, SPATA31H1, SPCS2, SPMIP7, SPSB3, SPTBN1, SPTBN2, SPTBN4, SPTBN5, SQLE, SQOR, SRCAP, SSC5D, SST, ST6GAL1, ST8SIA4, STAB1, STAG3, STPG3, STX11, SUSD1, SVEP1, SYNCRIP, SYNE1, SYNM, SYNRG, SYT11, SYT15, SYVN1, TAF3, TAOK2, TAS1R1, TAS1R3, TAS2R4, TASOR2, TBC1D22B, TCERG1L, TCOF1, TDRD9, TEAD4, TECTA, TERT, TESK1, TFAP2E, TFB2M, TG, TGFA, TH, THAP11, THBD, TLN2, TLR2, TLR8, TMCO4, TMEM114, TMEM179B, TMEM202, TMEM273, TMEM80, TMIGD2, TMPRSS6, TNPO2, TNRC18, TNXB, TOGARAM2, TOP6BL, TP53, TPCN1, TPSD1, TRAF3IP3, TRANK1, TRIM58, TRPC3, TSC22D1, TSLIG3B, TSPOAP1, TTLL7, TTN, TUBA3C, UAP1, UBE2QL1, UBN2, UBXN2B, UGT2B15, UNC5B, UNC5C, USH2A, USP20, USP21, USP31, USP32, USP34, USP36, USP47, USP50, UST, UTP25, UTP4, VANGL1, VCAN, VCF1, VCX, VCX3B, VPS11, VPS13B, VPS33B, VPS51, VPS52, VWF, WDFY4, WDR90, WFIKKN1, WIZ, WNK1, WSCD2, XKR5, YAE1, ZAR1, ZBED5, ZBTB7C, ZDBF2, ZDHHC11, ZDHHC8, ZFHX4, ZNF133, ZNF142, ZNF208, ZNF212, ZNF266, ZNF283, ZNF292, ZNF358, ZNF398, ZNF423, ZNF469, ZNF540, ZNF561, ZNF574, ZNF665, ZNF671, ZNF799, ZNF804B, ZNF827, ZNF91, ZSWIM4
Column: 13073_2019_654_MOESM2_ESM.xlsx-COLO201_tsv-gene_name

Genes (549): A3GALT2, ABCA13, ABCA2, ABCA4, ABCF2, ABHD14A-ACY1, ACACB, ACKR2, ACOT11, ACTN2, ACTN4, ACTR3C, ACVR2A, ADAMTS9, ADAMTSL4, ADARB2, ADGRG3, ADORA1, AHNAK2, AK2, AKAP12, AKAP3, AKAP6, ALDH2, AMD1, AMER1, ANGPTL3, ANKRD18A, ANKRD63, ANO7, AP3M2, APC, AQP4, ARHGEF10L, ARHGEF11, ARHGEF17, ARMS2, ARPP21, ASCC2, ASS1, ASTN2, ATP10B, ATP1A3, ATP6V1B1, ATP8A2, ATPSCKMT, ATR, AXIN1, B4GALNT3, BCAM, BCR, BICC1, BTBD3, C10orf105, C16orf46, C2, C22orf31, C22orf42, C3orf52, CA6, CAD, CARD16, CARMIL1, CARTPT, CCDC102B, CCDC170, CCDC174, CCDC71, CCDC88C, CCKBR, CCNB2, CCR1, CD248, CD68, CDC42BPG, CDH24, CDR2L, CELA1, CEP170B, CFAP251, CHTF18, CLASP2, CLSTN3, CNGA3, CNIH3, CNOT11, CNTNAP5, COL11A1, COL18A1, COL1A1, COL20A1, COL4A4, COL5A1, COL6A2, COMMD9, CROCC, CSF3R, CSNK2A1, CST2, CTSA, CUX1, CWH43, CYBA, CYP11B1, DCAF13, DCBLD2, DCHS1, DCSTAMP, DDB1, DDX24, DDX41, DDX43, DDX51, DEGS2, DENND1A, DENND1C, DENND2A, DLEC1, DNAAF10, DNAH1, DNAH5, DNAH8, DNAH9, DNHD1, DOCK8, DPY19L1, DPYS, DRC12, DRD1, DSPP, DYNC1H1, DZANK1, EGR2, EIF2AK4, EMILIN1, EML3, ENKD1, EP400, EPHA5, EPHB1, ERAP2, ERBB2, ERBB3, ERI2, ERVFRD-1, ESRRG, EXO1, EXOSC7, F2RL1, F3, F8, FAM161B, FAM184A, FAM209A, FAM221B, FAM3B, FAM47C, FAM78B, FAM9B, FANCI, FAT2, FBXL18, FBXO6, FCGR3B, FCRL3, FECH, FEZF2, FGD3, FGF18, FLG, FLRT1, FMN2, FMO2, FOXA1, FRA10AC1, FRMD4A, FRMPD2, FSCB, FYCO1, G2E3, GALNT2, GAPDHS, GBA1, GBA2, GGT6, GIGYF1, GJB2, GOPC, GP5, GPN2, GPR149, GPR37L1, GPR65, GPRIN1, GREB1, GTF2F1, H1-4, H2AX, HARS2, HAUS4, HDGFL2, HDLBP, HEATR4, HECW1, HELLS, HERC3, HMCN1, HMGCR, HNRNPA1L2, HOXC8, HRNR, HSPG2, HTRA3, IFI27, IFIH1, IL17RA, IL1RN, INKA2, INPP5D, INTS3, IQCN, IRF8, IRS1, IRS4, ITGA10, ITPRID1, JAKMIP1, JMJD8, JMY, KALRN, KARS1, KATNB1, KCNA4, KCNS1, KDM4D, KHDRBS1, KIF26A, KIF27, KLHDC7B, KLHL18, KLHL33, KNTC1, KRAS, KRT84, KRTAP19-8, KRTAP25-1, L3MBTL1, LAMA4, LAMA5, LAMP2, LATS1, LCA5L, LCE3D, LCN1, LCP1, LINGO4, LIPN, LPAR2, LRIG2, LRP2, LRRC47, LRRFIP1, LSM11, LTF, LYST, MAB21L4, MAD1L1, MAF1, MAGEB2, MAP3K2, MED12L, METTL2B, MGAT4A, MIEF1, MINDY1, MLH3, MMP16, MOCOS, MSMO1, MUC16, MUC3A, MUC4, MUC5B, MX1, MXRA5, MYH11, MYH15, MYO7B, MYOG, NADSYN1, NAV1, NCF4, NDE1, NEB, NEDD4L, NEDD9, NF1, NINL, NISCH, NLRC3, NLRP2, NLRP5, NOCT, NOL4L, NOL6, NOTCH1, NOTCH2, NPFFR1, NPHS2, NPW, NR2F2, NRAP, NRARP, NRG2, NRIP1, NTN3, NTSR2, NUP188, OLFML1, OR10J1, OR10K1, OR10Z1, OR1J2, OR2F1, OR2M4, OR2T1, OR4K13, OR51S1, OR5P3, OR8J1, ORMDL1, OTOF, PAGE3, PAPPA2, PARP14, PBRM1, PCDHA1, PCDHA8, PCDHB11, PCDHB2, PCDHB7, PCDHGA8, PCDHGA9, PCDHGC5, PCLO, PCNT, PCSK5, PDE3B, PDE6C, PDE8B, PGAM1, PHETA1, PIF1, PIK3CA, PLCL2, PLD1, PLEKHB1, PLEKHF1, PLEKHG2, PLPP3, PMS2, PNLIPRP1, PNLIPRP3, PNOC, POPDC3, POU2AF3, POU3F3, PPIP5K2, PPP1R3A, PPP6R2, PRAM1, PRAMEF19, PRAMEF20, PRB1, PRB2, PRDM6, PREX2, PRG4, PRKCZ, PRR23C, PRSS2, PSRC1, PTCHD4, PTK7, PTPRJ, PXN, PYGB, RAB42, RAB6A, RAD54L, RALY, RASSF4, RBP1, RDH10, RELN, REPS2, RFX6, RGPD4, RGS6, RHOC, RIOX1, RIPOR2, RMND1, RNF13, RNF213, RPF1, RPRD2, RREB1, RSAD2, RSBN1, RTN4, RYR2, SACS, SALL1, SAMHD1, SCAP, SCLY, SCN7A, SCUBE3, SDE2, SDHA, SELENBP1, SEM1, SERPINE2, SERPINH1, SFMBT2, SGPP1, SGSM1, SH3PXD2B, SHANK2, SHKBP1, SIK3, SIN3B, SIPA1L1, SIRAL2, SLAMF6, SLC12A3, SLC12A7, SLC16A7, SLC35B2, SLC35G5, SLC5A9, SLC6A6, SLC7A1, SLC9C2, SLFNL1, SLIT3, SLITRK2, SMAD4, SMCHD1, SNRNP200, SORCS1, SOSTDC1, SOX30, SP1, SPAG4, SPATA31C2, SPIN3, SPMAP2L, SPOCK3, SRRM4, SSC5D, ST3GAL1, ST7L, STAMBPL1, STARD8, STEAP4, STK11, SULT1C2, SVEP1, SYT2, TATDN2, TBC1D22A, TCF7, TCF7L2, TDRD10, TDRD5, TENM4, TGFBR3, TGM4, TGM6, TLCD4-RWDD3, TLR4, TMEM131L, TMEM132D, TMEM141, TMEM18, TMEM259, TMEM8B, TNP2, TOP2A, TOR4A, TP53, TPRX1, TPX2, TRDN, TRIM55, TRIM66, TRIOBP, TRPS1, TTC22, TTC23L, TTC28, TTC8, TTF2, TTN, TXNDC9, UBA3, UBAP2, UBE2S, UBE2V2, UBR5, UGT2B11, UMOD, UNC13C, UROD, UTP20, VASP, VCX3B, VWA5B2, WAS, WDR17, WDR87, WNT9A, ZEB1, ZFHX2, ZFP2, ZFYVE19, ZHX3, ZMYND8, ZNF142, ZNF239, ZNF337, ZNF382, ZNF532, ZNF541, ZNF560, ZNF568, ZNF576, ZNF578, ZNF585A, ZNF626, ZNF683, ZNF793, ZNF799, ZNF835, ZNF846, ZNF98, ZSCAN4
Column: 13073_2019_654_MOESM2_ESM.xlsx-COLO94H_tsv-gene_name

Genes (629): A2M, ABCA12, ABCA13, ABCA2, ABCB9, ABCC12, ABHD14B, ABLIM2, ACADM, ACP4, ADAMTS16, ADAMTSL3, ADCY6, ADCY8, ADCY9, ADGRA3, ADGRG7, ADGRL2, AFDN, AGL, AGO3, AGTR1, AHR, AHRR, AIPL1, AKR1E2, AKT1S1, ALPG, ANGPTL6, ANKRD30B, ANKRD33B, ANKRD62, ANKZF1, ANLN, AP5Z1, APBA1, APC, ARFGEF2, ARGFX, ARHGAP21, ARHGAP31, ARHGAP6, ARHGEF18, ARID2, ARIH2, ARMC5, ARMC9, ARRB1, ARSH, ARSI, ASAP1, ASAP3, ASB10, ATF6, ATG2A, ATP10A, ATP10D, ATP2C2, ATP8B4, BAHCC1, BBS5, BHLHE23, BICDL1, BIRC6, BRME1, BTK, BTN3A1, C1QTNF12, C20orf144, C22orf42, CACNA1D, CACNA1F, CACNA1G, CACNA1H, CACNA2D2, CACNB4, CADPS, CAGE1, CAMK4, CBFA2T3, CBLL2, CC2D1A, CCDC136, CCDC138, CCDC158, CCDC169-SOHLH2, CCDC30, CCDC50, CCZ1, CD247, CD48, CDC20B, CDC40, CDH9, CDHR2, CDHR3, CDKL5, CELA2A, CEMIP, CFAP263, CFAP410, CFAP58, CH25H, CHCT1, CHGA, CHRM2, CIMIP7, CLEC12A, CLEC14A, CLIP4, CMBL, CNN2, CNTNAP1, COASY, COL21A1, COL22A1, COL25A1, COL2A1, COL5A1, COL9A1, COL9A3, COQ8A, COX6A2, CPAMD8, CPD, CPLANE1, CPN2, CPSF1, CR2, CRMP1, CRTAP, CRTC3, CRYBG2, CSF3R, CTR9, CTSK, CYP27C1, CYP2A13, CYP2F1, DAB2, DEFB112, DENND4A, DENND5A, DEPTOR, DHTKD1, DIP2A, DLK2, DNAH1, DNAH11, DNAH17, DNAH5, DNAH6, DNAH8, DNAH9, DNAJB12, DNM2, DOCK2, DOCK3, DPY19L1, DPYD, DRP2, DTX4, DUS3L, DYNAP, DYNC1I2, DYRK1B, ECI1, ECM1, EDC3, EEF2K, EEPD1, EGLN2, EIF2AK4, EIF3H, ELK3, EML2, EP400, EPB41L1, EPC1, EPHA10, EPPIN-WFDC6, EPX, EPYC, ERN2, ERVV-1, ESRP2, ETNPPL, ETV5, EVC2, EXD3, EXOC2, EXTL1, FAAP24, FAM186B, FAM47A, FAN1, FAT3, FBH1, FCAMR, FCER2, FGF19, FGGY, FGL1, FILIP1L, FLG, FLNB, FLNC, FLT4, FN1, FNIP1, FNIP2, FOXC2, FREM3, FSIP2, GABRB2, GABRB3, GANAB, GARIN3, GARIN5B, GEMIN5, GGT5, GIT2, GLB1, GMPR, GPAM, GPATCH1, GPATCH8, GPR179, GPR35, GPRASP3, GRAMD1A, GRIN1, GRIN3B, H3C13, H6PD, HAPLN3, HDAC7, HDHD5, HEATR5B, HEG1, HIVEP1, HLA-DQB1, HLA-DQB2, HSD3B1, HSF1, HSPG2, HTR2B, HTR3C, IFNA21, IFNA5, IFNA6, IFT70A, IGSF9B, IL17RD, IL17RE, ING1, INPP5B, INTS5, IREB2, IRGM, IRS1, ITPR3, ITSN2, JMJD4, JMJD7-PLA2G4B, KCNC3, KCNQ2, KCTD19, KIAA0319, KIAA1614, KIF24, KIF4B, KLHL3, KLHL41, KNG1, KRT72, KRTAP5-9, KYAT1, LACRT, LARGE2, LARP1, LCE5A, LEPR, LETM2, LGI2, LGR5, LIG1, LILRA2, LMTK3, LRCH1, LRP1B, LRP2, LRRC7, LRRIQ1, LRTM3, LTBP3, LYZL1, MAGEB6, MAMSTR, MAP1S, MAPKBP1, MAS1L, MATN3, MCM2, MCM9, MCTP2, MECP2, MED12, MED12L, MED16, MED23, MEI1, MFHAS1, MICALL2, MIDEAS, MIP, MISP, MKKS, MLPH, MMP10, MMP9, MON1A, MON2, MORN1, MPO, MRNIP, MS4A14, MSANTD2, MSI1, MTAP, MTNAP1, MTR, MTTP, MUC2, MUC22, MUC3A, MUC5B, MUC6, MYCBP2, MYH7B, MYO1H, MYO3B, MYO9A, NAA35, NAGA, NAXE, NBEA, NEB, NEBL, NEMF, NETO2, NEU4, NIPAL4, NLRP8, NOS3, NOTCH3, NPAP1, NPR2, NRG1, NRG3, NSD1, NUP42, NXPE1, OBSCN, OGFOD1, OR10A5, OR12D2, OR2L8, OR2T33, OR51V1, OR52J3, OR52L1, OR5D18, OR8H2, OR9A4, OTOA, P2RX7, PAPOLA, PARG, PARP10, PARVB, PATJ, PATZ1, PCDH12, PCDHAC2, PCNT, PCNX1, PCOLCE2, PDZD2, PDZD7, PER2, PGAP4, PHKA2, PI15, PICALM, PIGG, PLA2G3, PLAAT3, PLCL1, PLD3, PLEC, PLEKHA5, PLEKHB1, PLEKHG6, PLSCR4, PNPLA7, POGZ, POMC, POMGNT1, POTEM, PPFIBP1, PPP1R26, PPP1R3F, PPP1R9A, PPP2R1B, PPP2R2D, PRB1, PRB2, PRG4, PRKCQ, PROX1, PRP4K, PSMB11, PTMS, PTPRG, PTPRN2, PYGL, RAB2B, RAB3GAP1, RAB7A, RAD54L2, RALGPS2, RASA3, RASGRF1, RBM12, RBPJL, REC114, REDIC1, RERG, RFT1, RGS22, RHD, RIC8B, RNASEH1, RNF212, RNPEP, RORB, ROS1, RPS6KB2, RRBP1, RRP36, RTEL1, RYR1, RYR2, RYR3, SACK1E, SARS2, SART1, SBF1, SBNO2, SCAF1, SCEL, SCN11A, SCN5A, SCO1, SCUBE3, SELPLG, SEMA4C, SEMA6D, SENP6, SEPTIN8, SERPINA6, SETMAR, SFSWAP, SH2D5, SHISA6, SHROOM4, SIRAL2, SIX4, SKA3, SLC12A3, SLC15A4, SLC17A9, SLC22A5, SLC26A4, SLC27A3, SLC35D3, SLC36A2, SLC5A10, SLC67A1, SLC6A15, SLC6A17, SLC6A9, SLC7A14, SLC9D1, SLCO1C1, SLF1, SLFN5, SLFNL1, SLIT3, SLITRK5, SLX4, SMC6, SMG7, SMIM7, SNX21, SNX29, SNX30, SORCS2, SPATA13, SPATA18, SPATA31A1, SPATA31C2, SPATA31E1, SPATS2, SPG21, SPINT1, SPOCD1, SPTB, SPTBN4, SRPK1, ST18, ST3GAL1, STAT5A, STAT6, STIL, SUSD1, SYN2, SYTL5, TAAR9, TARS2, TBC1D23, TBC1D9, TBL1X, TBXAS1, TCERG1, TCHH, TECPR1, TEDC1, TELO2, TENM4, TEP1, TESK2, TFAP2C, THAP3, THSD7A, TINAGL1, TJAP1, TLN1, TLNRD1, TMEM115, TMEM139, TMEM143, TMEM209, TMEM214, TMEM236, TMEM237, TMF1, TMIGD2, TMPRSS11F, TMPRSS2, TNFAIP2, TNFRSF21, TNN, TNNT3, TNXB, TP53, TP53BP1, TPSAB1, TRABD2A, TRAF7, TRIM52, TRIP12, TRMT5, TRPM1, TRPM6, TRUB2, TSR3, TTLL5, TTN, TUBA1A, TUBB3, TUBGCP4, TULP3, TUT1, UBASH3B, UBE2O, UBR4, UGGT2, UGT1A3, UGT2A1, ULK1, UNC13A, UNKL, UPP1, VAV3, VPS13C, VWDE, VWF, WDR27, WDR62, WDR91, WFS1, XPO1, ZAN, ZBP1, ZBTB38, ZFHX4, ZFP36L2, ZFYVE16, ZHX1, ZNF425, ZNF432, ZNF493, ZNF502, ZNF514, ZNF536, ZNF544, ZNF586, ZNF608, ZNF613, ZNF638, ZNF682, ZNF835, ZNF865, ZP1, ZSCAN12, ZSCAN32, ZXDA
Column: 13073_2019_654_MOESM2_ESM.xlsx-DIFI_tsv-gene_name

Paper: PMC6599263 (part 4 of 14)
